Gene lists read by software from the paper's tables and supplementary files (Rummagene). Names were converted to human gene symbols, whatever the organism studied; row order is not kept.

Genes (12): ACTN4, FLNC, H2AC21, KRT19, PDRG1, PFDN2, PFDN6, RUVBL1, RUVBL2, TUBB8, UXT, VIM
Column: zjw861.nxml--Gene_names
Caption: set with high SILAC M/L ratios but show a frequency value below 40% (see **Table II**)  Embedding of putative specific interaction partners within contaminants at low SILAC M/L ratiosA selection of protein groups from the Pol2C data set with low SILAC M/L ratios (<5) are listed with their PFL frequencies and ranked by M/L ratio from highest to lowest. Protein groups with a PFL value below the threshold (40%) and belonging to the R2TP/prefoldin-like complex are boldKRT19UXTACTN4RUVBL2TUBB8PDRG1HIST2H2ABPFDN2VIMRUVBL1FLNCPFDN6

Paper: PMC2871420
